Paper: PMC10976674
Gene lists read by software from the paper's tables and supplementary files (Rummagene). Names were converted to human gene symbols, whatever the organism studied; row order is not kept.

Column: 13045_2024_1537_MOESM7_ESM.xlsx-Sheet1-Name
Genes (5): GZMK, GZMB, IFNG, IL2, TNF
